Paper: PMC9643465
Source: Rummagene, which extracts columns of genes from supplementary tables. Genes are given as human symbols even where the study used another organism, and not in the table's order.

Column: 41598_2022_Article_23713.nxml--Function
Caption: runtime of the CG-GWO algorithm with other algorithms. Experimental results are presented in Table **7**  Experimental results comparison of algorithm runtimeF1F2F3F4F5F6F7F8F9F10F11F12F13F14F15F16
Genes (10): ATP5PF, F10, F11, F12, F2, F3, F5, F7, F8, F9
